Paper: PMC4030460
Gene lists read by software from the paper's tables and supplementary files (Rummagene). Names were converted to human gene symbols, whatever the organism studied; row order is not kept.

Column: 1471-2105-15-139-S8.pdf-0-Gene
Caption: [26] and lymphoma [27]. The leukemia set contained gene expression for 7129 genes from 3**8**  Additional file 8: Table S3The 30 most significant features for the lymphoma data (p-values calculated by MCFS). The original name refer to the internal name in the source data set. The gene name is given whenever it was available. The range for the discretized expression values are given as Low and High  Click here for file
Genes (21): ADSL AIF1 CALR CD63 CTSB CXCL9 GPX1 HDGF MIF MXI1 MYB NT5C2 PCBP2 PPEF1 PPP2R1A PRKCB RAD23B RPS2 SULT1A1 SUMO1 TUBB
